Paper: PMC5893889
Gene lists read by software from the paper's tables and supplementary files (Rummagene). Names were converted to human gene symbols, whatever the organism studied; row order is not kept.

Column: mhealth_v6i3e75.nxml--Description; mhealth_v6i3e75.nxml--Product_feature
Caption: **Table 2**  Investigates functions of a fall prevention app and their results. C: criteria. N/A: not applicable. Sig: significant categorization according to Fong testC1C2C3C4C5C6C7C8C9C10C11C12C13C14C15C16C17
Genes (10): C6, C5, C9, SUPT20H, PLAC8, C3, C12orf57, C4A, C7, C2
